Paper: PMC3328638
Gene lists read by software from the paper's tables and supplementary files (Rummagene). Names were converted to human gene symbols, whatever the organism studied; row order is not kept.

Column: v1.xml-Table_1-Gene
Genes (10): AKT1 HK2 TKT MMP12 ACAD9 TIGAR PDK1 SLC2A1 PKM PGAM1
